Gene lists read by software from the paper's tables and supplementary files (Rummagene). Names were converted to human gene symbols, whatever the organism studied; row order is not kept.

Genes (12): PDCD6IP APOH CCT5 C4B HINT1 AFM TGM2 ABCC10 YWHAQ MAGI1 GLOD4 AHSP
Column: NIHPP2025.07.30.25332389V1-supplement-1.pdf-2-symbol

Genes (35): RAC1 GYPC IGLL5 PDCD6IP C3 C4B SERPINC1 S100A9 APOA2 KRT9 APOC1 TBCA UBA1 AHSP TGM2 PAICS PRDX2 ACTN4 ADD2 APOA1 CFB KRT1 MAGI1 SERPIND1 STOM TPM3 ITIH4 CALM1 KRT10 SLC2A1 C4A NSFL1C MYL6 SPTA1 CP
Column: NIHPP2025.07.30.25332389V1-supplement-1.pdf-3-AFM

Paper: PMC12324658
